Paper: PMC6688385
Gene lists read by software from the paper's tables and supplementary files (Rummagene). Names were converted to human gene symbols, whatever the organism studied; row order is not kept.

Column: Data_Sheet_1.docx-0-Supplementary_table_S1_Source_clone_and_dilution_of_antibodies_used_in_this_study; fendo-10-00523.nxml--Unnamed_0; fendo-10-00523.nxml--Parameters
Caption: database cBioPortal (http://www.cbioportal.org) was used to evaluate CSC marker abnormalities in thyroid cancer tissues (**Supplementary Figure S1**)  Click here for additional data file
Genes (5): ALCAM, ALDH1A1, CD24, CD44, FUT4
